Paper: PMC6040091
Source: Rummagene, which extracts columns of genes from supplementary tables. Genes are given as human symbols even where the study used another organism, and not in the table's order.

Column: pr.117.013896.nxml--Gene
Caption: et al., 2007. A summary of the WNTs in cardiovascular development is shown in **Table 1**  Wnts and cardiovascular developmentWNT1WNT2BWNT3AInhibition of cardiac progenitor cellsWNT5AWNT7AWNT9BWNT11Outflow tract septationConduction system development
Genes (7): WNT1 WNT11 WNT2B WNT3A WNT5A WNT7A WNT9B
